Paper: PMC8764625
Gene lists read by software from the paper's tables and supplementary files (Rummagene). Names were converted to human gene symbols, whatever the organism studied; row order is not kept.

Column: ALZ-18-294-s001.docx-3-Unnamed_0
Caption: 99.65% to 99.98% for 20 variants and 100% for the remaining 154 variants (Table **S1**)  Supporting Information  Click here for additional data file
Genes (13): MT-ATP6, MT-ATP8, MT-CO1, MT-CO2, MT-CO3, MT-CYB, MT-ND1, MT-ND2, MT-ND3, MT-ND4, MT-ND4L, MT-ND5, MT-ND6
